Paper: PMC12132619
Source: Rummagene, which extracts columns of genes from supplementary tables. Genes are given as human symbols even where the study used another organism, and not in the table's order.

Column: JAH3-14-e038465.nxml-Table_1-Cumulative
Genes (10): FABP4 ABCC9 COL25A1 RGS5 TRPC6 PPARG POSTN PDGFRB MYO1B VIPR1
